Paper: PMC12218331
Source: Rummagene, which extracts columns of genes from supplementary tables. Genes are given as human symbols even where the study used another organism, and not in the table's order.

Column: 41598_2025_8329_MOESM2_ESM.xlsx-Figure_2-Unnamed_8
Genes (16): CXCL10, IL2, CSF2, IL5, VEGFA, IL3, IL13, IL6, IL10, IL4, CXCL11, EGF, CXCL8, CSF1, CCL2, IL11
